Paper: PMC2879141
Gene lists read by software from the paper's tables and supplementary files (Rummagene). Names were converted to human gene symbols, whatever the organism studied; row order is not kept.

Column: v1.xml-Table_1-Receptor
Genes (16): CCR5 CXCR5 CXCR2 CCR3 CCR8 CXCR1 CCR4 CXCR6 CCR6 CCR7 CXCR4 CCR9 CCR1 CX3CR1 CCR10 CXCR3
